Source: Rummagene, which extracts columns of genes from supplementary tables. Genes are given as human symbols even where the study used another organism, and not in the table's order.

Genes (10): COL1A1, MEPE, SPP1, MMP9, MMP13, CTSK, RUNX2, GAPDH, FGF23, TNFRSF11A
Column: DVG-62-e23530.nxml-TABLE_1-Unnamed_0

Paper: PMC11457736
